Paper: PMC12526053
Gene lists read by software from the paper's tables and supplementary files (Rummagene). Names were converted to human gene symbols, whatever the organism studied; row order is not kept.

Column: gkaf990_supplemental_file.pdf-6-Protein_symbola
Genes (37): TCP10L, HSPH1, AIF1, SPEF2, RPS2, PPP2R3A, CR1, IGFBP3, HBP1, DNAJA3, PCBP1, CAND1, LDHC, NDRG1, UBQLNL, SLC7A5, DLST, ZNF365, GRXCR1, MSH6, TLR1, PSMA4, NNT, TXLNA, HUS1, UMPS, U2AF2, MRPL41, LXN, SGMS1, TGFBI, DFFA, ACTB, PTAFR, PPIB, TP53I11, NOP2

Column: gkaf990_supplemental_file.pdf-7-SEM1
Genes (7): GLUD1, DBN1, ASRGL1, PTMA, PGK1, KDELR1, PRPSAP1
